Paper: PMC7265340
Gene lists read by software from the paper's tables and supplementary files (Rummagene). Names were converted to human gene symbols, whatever the organism studied; row order is not kept.

Column: 41598_2020_Article_66030.nxml--Genes_in_dataset
Caption: analysis. Muscle atrophy gene set is significantly enriched by differentially expressed genes (FDR < 0.000**4**)  Results of IPA downsream effects analysis for muscle atrophy genes in arctic ground squrrels at torpor entry as compared to summer active animalsPPARGC1BGADD45AMETMAMSTRNFKBIA*FOXO3*GDF11CBLBFBXO32DHTKD1ATF3*HSPB1*FOXO1*TRIM63*CFLAR*
Genes (8): GDF11, MAMSTR, DHTKD1, GADD45A, MET, CBLB, FBXO32, PPARGC1B
